Source: Rummagene, which extracts columns of genes from supplementary tables. Genes are given as human symbols even where the study used another organism, and not in the table's order.

Genes (688): AHNAK, VIM, IL18RAP, NRP2, CBR3, PHLDA1, SPX, GEM, SEMA6B, RELB, PDGFRA, EGR3, GPNMB, TUBG2, CD69, BICDL1, SERPINE1, SFXN3, TNFSF9, NGFR, PCDH11Y, WLS, PLEKHG1, GALNT5, FOS, STUM, PRDM8, CEBPD, KCNJ3, SLC8A1, RERGL, PKLR, SVEP1, THSD7A, SYNE3, CAV1, FAM131B, DLL1, MCTP1, JAML, PLA2G4C, BCL2A1, RNASE4, CD34, COL24A1, CASK, FRMD4B, L3MBTL3, IDNK, RASGEF1B, HBA2, NFKBIZ, BCL3, IL1RAP, WWTR1, LBH, NCOA3, CDH6, FGD2, TRIM69, DUSP1, COLGALT2, ADAM11, CD276, GPRIN3, SQOR, H3-7, DUSP16, SUCNR1, VWA5A, DDR1, GAGE12F, SOSTDC1, ZSWIM4, ZNF704, FGF5, RBMS3, PGLYRP4, CCN1, SYNPO, CREB5, ATP12A, SH3PXD2B, PROCR, ROBO4, ANKRD37, ZFP36L1, FRMD6, LZTS3, RGS13, C7, PRSS23, ZSWIM6, STK17B, FMNL3, OSCAR, NRG1, BTG2, PTPRR, NEDD9, FAM24B, CHAC1, LRIG3, TLCD5, CALHM5, CLEC12A, TGFBR3, TRPC3, GFI1, TMEM154, TRIM38, HYLS1, SAT2, TNFAIP3, SDC1, FAXDC2, LPAR6, PLEKHO1, SESN2, OR2AT4, CX3CR1, NCAM2, ACVR1C, SPRY2, ADAMTS1, CATSPER1, RGMB, AMER1, SIGLEC6, RTN4RL2, GMIP, SLC30A4, MYCL, RASD1, PTPRO, CEACAM19, CUEDC1, HVCN1, S1PR1, RBPMS, CDRT4, KLHL4, SH2D2A, TNFSF10, TRIB1, SGCB, VASH1, TOX, BRSK1, ERG, TIAM2, PLAU, RBMS2, HDC, BMF, SAT1, LAMB3, PRKCE, LRP4, CTSV, FCGR2A, ZBTB21, ZFP36, EYA4, AGTR1, C2orf66, IL21R, NFIL3, DHH, TMEM140, CD9, ADGRB3, NBPF9, ACTA2, MST1, DLK2, HLA-DOA, RASGRP1, CCDC169-SOHLH2, LIF, ELL2, APLNR, CBLB, BATF3, SGMS2, DAPK2, SCN3A, ISG20, TRIM7, JPH4, ZNF385D, TANC2, TBR1, PTPDC1, ATP1B4, PRKCG, LCAT, ALAS2, SEMA3A, RGPD2, TRIM6, FOXI1, GRB14, TLR7, ATP13A4, TNFRSF9, TRDN, KCNN3, TRIM22, EFNA5, PDGFRB, STYK1, LGALSL, BBC3, CTTNBP2NL, ICAM1, HBEGF, MDFIC, STARD9, SLAMF7, HEY1, SCAMP5, TMEM92, ETV7, UTS2, CORIN, AQP3, DENND5A, SLC12A8, JUN, MRAP2, CACNB4, REEP6, LSMEM1, CYTH1, LAX1, EGR1, SH3RF2, RASSF8, IER3, HDAC9, ADM2, ARL4A, GNG12, CD48, MYRF, HTR7, ZNF280A, IFIT2, LPAR2, PLEKHH2, LRP2BP, ATF3, NGEF, NKG7, MXD4, GPC2, GAL3ST4, PDE8A, MAFF, NR4A3, CLEC4M, ABCG2, FOXO1, ANKRD53, ADGRB2, SMAD3, SLC22A15, PELI1, CSRNP3, IAH1, GPR132, CCL3L1, MYO1E, CD44, SMCO4, XAF1, STAP1, IPCEF1, MBNL2, LOC105376722, CAV2, HRH1, CCL3, CCN2, EVI2B, CNN1, PKDCC, NR4A1, TMEM54, FTCD, CSF1R, SFRP4, MAGEF1, TRIM67, RGS1, BST2, TRPS1, SPTBN4, NPIPA1, IL4I1, WNT3, DDIT4, NTS, ELK3, GALNT3, TGIF1, GCNT2, GDF15, YPEL2, BHLHE40, ASXL3, DOCK4, ARHGAP23, ARID5A, AICDA, AK8, SIGLEC14, DUSP8, STRA6, GPX8, GEMIN5, LITAF, SLC28A3, SDS, SAMD4A, CBLN2, DTNA, CCDC150, PDGFD, TP63, FEZ1, NMNAT3, RHEBL1, MICALL2, FGD1, SMIM1, MTMR11, APC2, CCR7, PCDH9, LPXN, AKAP4, GPC5, SLA, HBQ1, C19orf38, HLA-DRB3, CAMSAP2, MARCKS, CORO2A, HOXB5, ST3GAL6, TVP23C, C1QTNF6, FAM114A1, GCOM1, MBOAT4, SYNE2, SLC35E4, ANG, RAB29, SOWAHC, TTC39A, PLD6, DUSP5, TNXB, TNFRSF11A, ITGA2, DRAM1, TMEFF2, BCL2L2-PABPN1, MNDA, GFPT2, COL1A1, TIGAR, ADAMTS6, MIPEP, ANXA2R, HMOX1, NXPH4, TSPAN12, PTPRB, GADD45G, GPAT3, IL1RAPL1, JCHAIN, KDM4D, SKIDA1, RASL11A, BHLHE41, FCGR1A, HPCAL4, MYOM2, CDH17, P2RX7, C12orf76, COL5A2, WDR86, CACNA2D4, SGK1, REP15, KIF13B, ITGAX, CAPN5, ARHGEF3, XIRP1, PBX4, IL33R, MYH15, CALCRL, SMAD7, MIMS2, SAMD13, RFPL4AL1, GAB2, FZD7, HOXB7, RUNX2, RGS2, IGFBP4, FLRT2, MYO10, ZCCHC12, KLF6, NELL2, EMP1, KLF5, ARID5B, PAPSS2, TRAF1, SLC41A2, HAVCR2, C4orf54, TTC28, TEX19, LHX9, PNRC1, TICAM2, PAG1, BCO2, SYT11, ARC, SIPA1L2, STAG3, SPP1, TMEM243, PRDM9, PIK3C2B, GPR65, ANTXR2, DMXL2, S100A10, RAB39B, BCHE, GADD45B, IQCJ-SCHIP1, LRP1, HBZ, GPR146, SPINK4, SLC4A4, PLCL2, MISP, BIRC3, PTGS2, TNFRSF10D, PITPNC1, NFKB2, KCNS1, ERMN, OTUD1, SLC35G2, ITGA6, NFKBIA, COL11A1, MPZL2, GLIPR1, APOL3, ITGA9, IL18R1, PI16, HELZ2, MPZL3, PMAIP1, CLEC2B, EREG, P2RX4, KLRK1, NELL1, TMEM150C, CMKLR1, CNTNAP1, SOX2, CCR4, RFPL4A, NES, HGF, TM4SF1, GABARAPL1, FCER2, ANXA1, CCDC71L, TMOD2, DUSP4, LRRC70, ERAP2, ASB2, UST, HBA1, FOSL2, FCGR2B, TRIM34, NLRP3, IFI44L, GARRE1, CREBRF, CD53, MAP3K8, PCDHB6, MYO18B, EIF5AL1, RGL1, SMOX, TLR1, PIM1, DENND5B, NATD1, CASZ1, LRRC32, DUSP10, GASK1B, TMTC1, HEG1, TAMALIN, KCND2, MCAM, AS3MT, HMCN1, PTPRF, TENT5B, CCL4L1, LURAP1L, FPR1, GBP2, FOSB, TMEM74B, SOCS1, ANKRD44, ATP1B2, CDKN1A, SMARCA1, PDE7B, LOC102723655, GCNA, TTN, AREG, IKZF2, SLC45A3, CST7, PHF11, HES7, TUFT1, YPEL4, CXCL8, BCL6, LMLN, PPP1R16B, KLHL3, TXLNB, CXCL2, FGF18, KLF2, TNFAIP8L2-SCNM1, STON1, SEPTIN10, AIM2, GOLGA8F, BTG1, MAPK10, DLGAP4, ITGAM, CCDC141, CTNNA3, EFNA4, EPHA4, ACE2, SFMBT2, C4A, ACVRL1, CRIM1, TRAF5, NTRK3, MRM1, ATP5MF-PTCD1, GRAMD2B, PLEKHG5, ULBP2, FGG, GCSH, PMP22, ADAMTS19, RIMBP3, GRHL1, ZNF821, LOX, ADM, NR4A2, CAPG, ARL4D, RIDA, MME, ADGRE5, TARP, LRP12, SOX4, DGKD, KIAA1217, DEPP1, EPB41L1, GBP5, LMTK3, KIF21B, TLR3, RNF122, EPHA1, GIMAP5, RHOH, HEY2, CYTIP, STATH, VEPH1, TMEM217, MYLK, PPP1R15A, TP53INP1, KDM7A, ZNF80, PGLYRP3, AMPD3, HSD17B3, ADGRE1, OSTN, OTOF, TREM1, ADCYAP1, PXYLP1, RASSF4, HECA, EVI2A, HLA-DPB1, CXCL3, FILIP1L, AHR, NEBL, HSPA6, MILR1, SBK1, C5AR1, CREB3L1, SEC16B, FST, SGPL1, EBF1, FMN1, PTX3, GBP1, CSMD3, COL3A1, OIT3, SLC16A5, SLCO2B1, PATL2, GBP4, MAP3K6, PRNP, XPNPEP2, H2AC25, PIK3IP1, TBC1D3, POLR1G, GALNT13, HSPA1A, ZDHHC22, PLAUR, STBD1, SERF1A, CCNG2
Column: 41420_2022_1244_MOESM12_ESM.xlsx-Sheet1-Unnamed_1
Caption: to RNAseq analysis. This analysis identified over 600 differentially expressed genes (DEGs) (Supplemental table **3**)  supplementary table 3

Genes (18): CD44, HBA2, GFI1, PIM2, KDM1A, CD40, ERG, CD69, HBZ, HBA1, KLF2, CD34, PIM1, HBQ1, PIM3, ITGA2B, PROCR, ZFP36L1
Column: 41420_2022_1244_MOESM11_ESM.docx-0-Gene
Caption: to GAPDH. The primer sequences used in the Q-RT-PCRs are listed in supplementary table **2**  Supplementary Table 2

Paper: PMC9637110
